Paper: PMC11835904
Source: Rummagene, which extracts columns of genes from supplementary tables. Genes are given as human symbols even where the study used another organism, and not in the table's order.

Column: Data_Sheet_1.pdf-0-ID; Data_Sheet_2.pdf-0-ID
Genes (49): ACSL1, ADGRG3, ALOX15, ALOX5, ALOX5AP, ALPL, APOL6, ARG1, ARHGEF40, ARL4C, BASP1, BCL9L, CA4, CD163, CD177, CD3D, CD3E, CD8A, CDK5R1, CEBPB, CEBPD, CLC, CLEC4E, CTSW, CX3CR1, DAAM2, DGAT2, DOK3, EOMES, ESYT1, FCRL6, FGFBP2, FKBP5, FLOT2, FOLR3, FPR1, GATA2, GBP4, GBP5, GCA, GNLY, GPR27, GZMA, GZMB, GZMH, HAUS4, HMGB2, HRH2, LMTK1

Column: Data_Sheet_1.pdf-1-IFIT1; Data_Sheet_2.pdf-1-IFIT1
Genes (48): IFITM2, IL18R1, IL18RAP, IL1R2, IL2RB, IRAK3, KLRC4, LILRA5, LRG1, LSMEM1, LTB4R, MANSC1, MCEMP1, MGAM, MKNK1, MMP9, NCF4, NKG7, NQO2, OAS2, OAS3, ORM1, PADI4, PFKFB2, PGLYRP1, PLD4, PLIN5, PRF1, PROK2, PTGDR2, PYGL, RUNX3, S100A11, S100A12, S100A8, S100A9, S100P, S1PR1, S1PR5, SH2D2A, SLAMF7, SLC11A1, SLC2A3, SLFN5, SLPI, SPN, TAS2R40, TBX21

Column: Data_Sheet_4.pdf-3-S100A12_S100A8
Genes (7): CD3E, CD8A, CX3CR1, MMP9, PRF1, S100A12, S100A8
